Paper: PMC11915661
Source: Rummagene, which extracts columns of genes from supplementary tables. Genes are given as human symbols even where the study used another organism, and not in the table's order.

Column: JCMM-29-e70464-s001.pdf-4-Gene
Genes (23): PRKCB, CLDN4, FN1, VIM, CBS, HMOX1, PRKCA, MUC15, PRKCD, CDH2, TWIST1, FLT1, PRKCE, EPCAM, SOD3, TWIST2, SNAI2, ACTA2, CTH, SOD2, SOD1, ZEB2, MUC1
